Paper: PMC6956406
Source: Rummagene, which extracts columns of genes from supplementary tables. Genes are given as human symbols even where the study used another organism, and not in the table's order.

Column: ol-19-02-1375.nxml--Gene_symbol
Caption: Among these iDEGs, details of the top 20 upregulated (Table I) and downregulated genes (**Table II**)  Top 20 downregulated integrated differentially expressed genes identified using the robust rank aggregation methodCALCAMT1GSOX14MT1HARSFAC009014.1LMNTD1MTRNR2L1GATA5PAX1CHGALGALS13TRPV6ZNF536OGDHLMT3NR2E1KIF1AKCNK16HHATL
Genes (18): HHATL, KCNK16, MT3, CHGA, NR2E1, PAX1, TRPV6, LMNTD1, MT1G, GATA5, LGALS13, CALCA, KIF1A, SOX14, ARSF, MT1H, OGDHL, ZNF536
